Source: Rummagene, which extracts columns of genes from supplementary tables. Genes are given as human symbols even where the study used another organism, and not in the table's order.

Genes (5): GCG, FFAR3, FFAR2, SLC5A8, PYY
Column: 40104_2017_216_MOESM1_ESM.docx-1-Gene_symbol

Paper: PMC5769528
